Paper: PMC3936914
Source: Rummagene, which extracts columns of genes from supplementary tables. Genes are given as human symbols even where the study used another organism, and not in the table's order.

Column: 1476-4598-13-33.nxml--C1orf144
Caption: of miRNA-128 was made using the miRNA target prediction software, TargetScan 5 program (Table **4**)  List of ninety conserved targets of miRNA-128 among nine speciesC5orf41JMJD1CNDUFS4UPF1SPRY2ELL2DLL4MLL3MEIS2SPOPLRAPGEF2MARCKSARID2ZFHX4CPEB3TMEM189-UBE2V1UBE2V1CPEB4EN2PDE3BMAN2A1
Genes (22): SYT1 PLK2 ABL2 TNPO1 UBR5 WNK1 BAZ2B SOCS6 FBXO33 UNC13C EYA4 LBH APBA2 FAM184A AFF4 FRYL RYBP ISL1 NREP PPP1CC ONECUT2 ARID1B

Column: 1476-4598-13-33.nxml--FOXP2
Genes (22): OTX2 PLAG1 CDH11 ATP2B1 KLF4 PELI2 INSM1 SATB2 HOXA10 CORO1C HAPLN1 DNAJC13 SERTAD2 PDS5B APPBP2 SEMA6A ZNF827 WSB1 NRP2 FLRT3 STK39 ZHX1

Column: 1476-4598-13-33.nxml--RELN
Genes (19): MED14 TMEFF1 CITED2 ZNF618 RAP1B MAPK14 NAA15 IRS1 TSC1 AFF3 UBE2N NIPBL GRIA3 MED13 PDE7B FUBP3 ENAH RNF38 UBE2W

Column: 1476-4598-13-33.nxml--ARFGEF1
Genes (21): UBE2V1 DLL4 EN2 PEDS1-UBE2V1 MARCKS ELL2 ZFHX4 UPF1 CREBRF NDUFS4 RAPGEF2 SPRY2 KMT2C SPOPL MAN2A1 ARID2 MEIS2 CPEB4 PDE3B JMJD1C CPEB3
